Source: Rummagene, which extracts columns of genes from supplementary tables. Genes are given as human symbols even where the study used another organism, and not in the table's order.

Genes (10): THBS2, CDK4, ANKRD13A, ANXA2, TIRAP, ACLY, SRSF2, SYNM, SOSTDC1, PTPN1
Column: pone.0038101.s006.doc-0-Symbol
Caption: CNS myelin as an inhibitory substrate, which was used in a small preliminary screen (**Table S1**)  Myelin purified from P25-30 day old C57/Bl6j was dried down on poly-lysine 96-well plates. This inhibitory substrate was used to challenge transfected cerebellar neurons. Over 250 clones were screened due to their full-length status in the original library. The table shows aggregate results from approximately 12 experiments, where overlapping subsets of the clones were tested. The genes listed were observed to increase growth on myelin. *Anxa2 had the strongest effect in conjunction with forskolin (increase cAMP). More symbols indicate that the effect was observed in multiple experiments.(DOC)  Click here for additional data file

Genes (13): PRPF19, SMARCAL1, SRPRB, GPX3, PLA2G12A, IVNS1ABP, RBMX, DUS3L, PDGFRB, EIF2B5, CAVIN2, ANXA2, GRIK1
Column: pone.0038101.s008.doc-0-Unnamed_14
Caption: replicates. Sixteen of these genes had significant effects for a specific neurite outgrowth parameter (**Table S3**)  Confirmed Results after Secondary Screen. Sixteen genes had significant effects compared to pSport mCherry control. The listed genes were significant for a particular parameter by Mann Whitney U compared to the control in up to four experimental replicates (++, −− p<0.05, +++, −−− p<0.01). N+ is percent of neurite initiation, BPTC is total branches, G+ indicates using only GFP+ cells. NTC is the number of primary neurites, and NTL is the neurite total length.(DOC)  Click here for additional data file

Genes (37): ITGA3, MMP9, CFL1, LDLR, PTPN1, PTEN, RELA, STAT3, NPTX2, FRK, SMURF1, FGFR1, CD24, ARC, RHOB, GAL, PIK3R4, PDGFRB, JUN, SPP1, RORA, CSK, SERPINF1, RARA, FYN, LIFR, SOCS6, BDNF, LIMK2, PRKACA, GSK3A, CDK5R1, TMPO, CDKN2A, APBB1, IGF1R, DUSP6
Column: pone.0038101.s007.doc-0-Gene_Symbol
Caption: branches were also observed. Behaviors observed for some previously identified regeneration-associated-genes are listed in **Table S2**  Regeneration associated genes identified in the literature over the past 15 years and screened in our assay. The first six columns indicate effect on the parameters: 1,4, branches, 2,5 neurite average length, 3,6 number of primary neurites. Columns 1–3 indicate effects on CSPG substrate, and 4–6 indicate effects on laminin substrate. A “+” or “−” is listed if either: all the cells, the GFP+ cells, or the Neurite + cells were significantly above (“++” p<0.05 Mann Whitney U) or below (“–” p<0.05 Mann Whitney U) the control genes (see methods). Non-significant results are also listed, indicating the trend and direction of response (+, − p<0.1, Mann Whitney U). Blank cells indicate p> = 0.1. The official Entrez gene symbol is listed.(DOC)  Click here for additional data file

Paper: PMC3368946
